Paper: PMC8213758
Source: Rummagene, which extracts columns of genes from supplementary tables. Genes are given as human symbols even where the study used another organism, and not in the table's order.

Column: 41598_2021_Article_91974.nxml--Diagnostic_performance_for_individual_microsatellite_loci_in_NGS_assay
Caption: loci in all three assays were systematically lower in UCEC versus CRC samples (Table **2**)  Diagnostic performance of individual microsatellite loci within the panel-based assays in colorectal (CRC) and uterine corpus endometrial (UCEC) cancerAUCKTM2ACDK4BCL2L11EML4SMARCB1KIF5BFLT1MSH6GRIN2AKDM6ANGS 10 loci
Genes (9): BCL2L11, KDM6A, GRIN2A, EML4, SMARCB1, CDK4, MSH6, KIF5B, FLT1

Column: 41598_2021_91974_MOESM1_ESM.docx-0-gene
Caption: from the archives of AZ Delta General Hospital’s pathology lab (Fig. 1, Supplementary Table **S1**)  Supplementary Information
Genes (15): FLT1, KMT2A, TGFBR2, SMARCB1, GRIN2A, MSH6, PTPRD, PBRM1, ATM, EML4, BCL2L11, CDK4, NF1, KIF5B, KDM6A
